Paper: PMC10599805 (part 15 of 18)
Gene lists read by software from the paper's tables and supplementary files (Rummagene). Names were converted to human gene symbols, whatever the organism studied; row order is not kept.

Column: res-133-791-s002.xlsx-Type_II_Myonuclei_DEG-Cluster_5
Genes (1922): APPL1, MPRIP, ZNF808, KDM4B, ATP1B4, CACNA1S, ARHGEF18, MICU2, USF3, ACOT13, PPP3CC, PAK2, MGST3, DES, TP63, MAP3K3, NOS1, TRAK2, ANKRD52, OBSCN, TRIM45, NFE2L1, POLR2F, STRADB, RPL22, DCAF8, TMEM131, PLIN2, DNAAF10, EXOC5, MTMR12, ZDHHC17, PCSK5, ACSM5, EYS, NT5C2, PAM, FAM168A, LRRC23, LSM14A, ZIC1, NREP, AHNAK, PDE4B, NRG2, PRKAR2A, PPARD, CAMK2G, INPP5B, POLR1A, FRAS1, DTD2, SIRT2, G3BP2, AKAP10, NPHP1, PKM, TMEM14B, RASA2, NMRK2, DHX35, HCN1, ANKRD10, SPDYE16, BCKDHB, ITIH4, WIPI1, PTRH2, ALPK3, ATG13, FSIP2, ACTG1, LMOD3, ANO5, OMG, PDS5A, EIF4EBP2, BLCAP, NEDD1, PTEN, PHAX, SEMA6C, GBE1, ATP2B2, RAB12, DST, TBC1D1, CAB39, ABCC1, SLC16A9, RUFY3, NQO2, LATS2, UBE4B, FBXW7, PSPC1, DOT1L, ACAP2, UBA5, SUCLG2, HOMER2, ZNRF2, ANKUB1, ANKH, FILIP1, ATP6V1C1, NUFIP2, MLYCD, RAB11A, TMEM52, CCT3, KBTBD13, POM121, HYCC2, SMYD3, AKIRIN2, UQCRH, PKNOX2, CKM, PXN, ATP5F1A, SPIDR, WDR27, NSMCE2, RPS6KC1, NCOA6, ZCCHC17, YPEL2, MYOZ1, PPP1R3C, PEAK1, SMARCD3, SFXN4, GPI, MAP3K2, RRP36, INSR, ZNF398, SYNJ2, MYF6, DDX60L, RNF122, MYPN, COX14, GON4L, NUP160, PER2, MCEE, CDC5L, POLR1C, RBBP4, SLC25A21, HDAC8, INPP4B, IWS1, ROS1, COX6A2, C2CD3, ANKFY1, FCHO2, GUCA1B, SMG6, PLEKHA1, MACROD1, RHOQ, UTP23, BTD, TFEB, SLC38A4, SIPA1L3, MED25, CDC42BPB, HDAC4, INTS12, IL12RB2, ABHD18, AUH, FAM219A, HS3ST5, VPS28, SLC27A1, GDAP1, FASTKD1, CHIC2, RCOR1, FAM185A, TOB1, CSRP3, SPEN, STEAP3, CPEB3, KMT2C, HIVEP3, TBX15, AMPD1, SH3YL1, LIN9, TNNT1, USP8, PPP1R3A, ARHGAP10, CGGBP1, MN1, TSHR, DRC8, PCNT, MEF2D, DNAJB1, CCDC39, ANKRD23, MYOM1, ASB15, ZFAND3, SPECC1L, SEPTIN9, YAP1, PACS1, KAT6B, PRKRIP1, PTK2, MPHOSPH9, COX20, MRLN, SMAD9, PTPRG, AK3, GAB1, HNRNPM, ZNF213, MYH2, CRAT, SMURF1, ASCC2, SIVA1, MARK3, WWP2, PGRMC2, COQ9, MAP2K5, BMERB1, PACRG, SNED1, VPS39, NFE2L2, USP37, USP12, MYOD1, TCAP, MORF4L2, PTS, PKIA, PYCR1, CEP63, ITGA6, ZBTB7C, CLK4, KRCC1, ATP2B1, LONP2, PCGF5, NDUFB1, ASB16, NADK, MSL2, ECHS1, ZNF423, KIN, LRPPRC, ME2, CEP128, CRTC3, EYA4, SELENOW, GYS1, KPNA3, MRPS6, TXLNB, CYB5R3, MLLT3, DBT, USP25, RPL31, NEDD4L, SLC36A2, TEX2, MBNL1, RIC3, NEK7, SRSF3, LRRC8D, CCDC18, STAG1, RBM5, RAMP1, RAD52, KLHL8, HMOX1, PRDX6, STAG3, FGD4, ALDH5A1, MADD, SEC31B, CHERP, ACTA1, MOB3B, ADCY2, TNS1, GRIP1, VPS50, BACH1, HYAL4, VCL, AKAP8, LMNA, ZNF441, NRP1, FLNC, PGP, YPEL3, PLXDC2, PPP3CA, STIP1, ATP5MJ, SLCO5A1, IL6R, HERC1, LUC7L2, GALNT11, ADAM19, DIAPH1, PROCR, LUC7L3, SCAI, MT-CO2, TMOD1, TRIM63, SEMA6A, DLGAP4, GSE1, PFKFB3, TAF4B, GSTM2, VDAC1, UNC79, ELOA, COXFA4, PPA1, RALGPS2, RBSN, STK40, DELE1, EMC3, NFATC3, EYA1, TSPAN8, SLIT3, ATRNL1, SLC22A3, EDC3, RPAP2, ZNF207, STX12, RAB30, OVOL2, DOCK9, RNF2, ERAP1, B4GALT5, KPNA4, C4orf54, ANAPC5, TMEM131L, PDLIM7, LARS1, MPHOSPH8, TMEM192, GMCL1, ZNF445, TNNC2, MAP2K1, CSDE1, DYNC1H1, AGTPBP1, RPA3, RILPL1, UGP2, CIZ1, HSF4, TMEM201, NRG4, SETD7, LDHA, BMS1, VSIG10, WAPL, DSTN, MYLIP, LDLRAD4, GALM, SLC13A3, UNC13B, SLC13A4, NBPF1, BAZ1B, AMPD3, IDH2, UBE2G1, DDX5, ITFG1, ZNF433, SSBP2, KIAA0408, DGKZ, GLUL, CYB561D1, NRAP, RNFT1, EPB41, SPOCK1, SH3GLB2, FILIP1L, PPP1R36, NEO1, SLC7A6OS, EMC1, LAMA2, ST3GAL2, RAVER2, SPPL2B, TUT4, PBRM1, RB1, LRP6, COPZ2, RAP1B, ACVR1, MLIP, XPO1, BLTP1, POFUT3, ACOT11, FREM2, NUP153, WDR12, SNX2, PKIG, POLE2, COL4A4, SCYL2, NDRG2, COX19, SIX1, GNPDA1, LARS2, RAB3IP, LRRC2, CYB5R1, RANBP9, USO1, PLPP1, ACADM, OSBPL6, ETFA, ART1, DENND10, CHD7, CCDC192, APTX, CASZ1, YTHDC1, EPM2AIP1, TACC2, WIPF3, RBFOX1, S100PBP, ZHX2, THRAP3, MTMR14, TBCK, VEGFA, GPR180, PSMB2, MYCBP2, PHKG1, SCFD2, ROBO1, AMY2B, TIPIN, MTUS1, HSPB1, GAPVD1, MYH14, KLC4, RPL24, SUGCT, PTGES3L, PRKCQ, PRKG1, TEAD4, LARP1B, FSD2, TUBE1, DNAAF9, THUMPD2, PHF14, MZF1, ZNF532, ASCC1, CAVIN1, LSM12, REV1, CRYAB, LRIG1, ASH1L, CEBPD, CDKL3, CDC27, TSC1, MAP3K7, SNX4, ALMS1, ALG9, PRKAG3, YWHAG, NDUFS2, TTC19, POLB, ZDHHC20, CMPK1, RASA4B, MYOZ3, LAPTM4B, SORBS3, RNF144B, EMSY, ACTB, LGR5, TTN, HP1BP3, ZMIZ1, SOCS6, FKBP15, PAM16, DCAF11, ALDH1L1, YBX3, ABRA, UBE2I, CREM, AFF1, SRL, HIBADH, ECI1, ZNF609, KLHL7, ARRDC2, PKN2, MPP7, MED6, CASTOR2, HNRNPA2B1, TMEM140, USP48, ZNF552, MGME1, RASA4, C1S, TMEM108, UHRF2, L2HGDH, GRIA4, SRPK2, SETDB1, HMGXB3, PTCD3, CDC50A, TXNDC9, SMC1A, TSG101, PRRG1, ZNF706, HSPB7, UBC, SDCCAG8, ETS2, PPDPFL, AP4S1, SLC44A2, KLHL10, PTPA, ADA2, SRP72, SMIM12, ARPP21, RASSF8, MYL6B, CERS6, ABI3BP, PER3, RXRA, MYL11, SLC12A2, FHIT, CRPPA, CREBRF, RC3H1, FOXO3, NAMPT, IFNGR2, CFLAR, GBX1, DNM2, SEC11A, GCLM, GPCPD1, DUSP3, PDLIM3, TTLL11, FAM117B, TFPI, CFAP61, BRD9, SORBS1, SERPINF1, GULP1, DOCK10, ADGRA3, PPM1B, ESRRG, CPED1, DUSP10, YWHAQ, TXNDC16, MALSU1, ARHGEF12, PRR16, MCMDC2, SIN3A, RERE, CSNK1A1, RORC, ACADS, TMEM178B, SOX6, CPLANE1, R3HDM1, WDPCP, TBC1D23, ABCC5, NEMF, MRTFA, FAM13C, UTY, NPIPB4, LZTFL1, SLC36A1, SHPK, MTERF4, UPF3A, MYLK2, SUGP2, TAF13, TMEM120B, JPH2, LCLAT1, NF2, MPLKIP, TAF1D, NPEPPS, ANOS1, KLHDC1, DMD, LUC7L, CYREN, PNPLA7, PREPL, COG7, FAM193A, MACF1, CCDC50, BCL2, SLN, SERINC3, KLC1, MCL1, YIPF4, C5orf15, SLIT2, SKIL, TLE4, EMC10, WBP1L, VPS29, HDDC2, DHRS7, RNF121, TFB1M, FBXO34, AZIN1, CAPS2, THSD4, USP2, JMY, FBXO42, TBP, COBL, CDC34, IFNLR1, SOX13, MGAT4A, TANK, SBK1, ADAR, MPZL1, ZFP69, DUSP16, IGFBP5, SSPN, MYO18A, RGN, LIAS, VGLL4, PRR12, MRRF, PIK3R2, RCL1, RNH1, PRKAA2, ASTN2, ASB14, ZNF571, NUBPL, DTNA, ABHD5, FNBP4, ZSWIM7, TRPM7, CARM1, VDAC3, ANKRD39, LRRTM3, MED21, TMEM117, SMARCD2, CD99, GNAS, IQSEC1, CTNNBIP1, TSPAN7, RTN4, CPQ, SGPP1, OAZ1, DAB1, ROCK2, HSPG2, PCNX4, FBP2, ZNF717, XRN1, MTR, USP4, MTG1, FMNL2, BTBD3, WNK2, JDP2, HBB, ANK1, ARRDC3, SLC1A4, AP2A2, METTL2B, ABCA1, MVB12B, TFDP2, SEC13, XIRP2, SAMD8, ATF1, HACD1, PCDH9, HSF2, EIF4E2, ARHGAP42, XPNPEP3, PTGR1, WDR37, PALMD, ANKHD1, COL28A1, NCALD, DPF3, SHMT1, HK1, EEF1AKMT1, SKIC3, UBE2D1, GTF3C1, LMCD1, FBXO40, CMSS1, KLHL23, CEP85L, HGS, NPAS3, CYLD, KIF21A, ZNF516, JMJD1C, MAPT, YY1AP1, NFIX, CAAP1, IL18, KLHL24, NDUFS1, ASAP3, ENO3, STAT3, PDCD2, TTC7A, DPH6, ANK3, A2M, NR1D2, PPP1R14C, CCDC186, ERBB4, FOXP2, CFAP70, DAPK3, R3HDM2, LONRF2, SLC71A2, CASQ1, RUSC2, EP300, THRB, PDP1, GNA12, PPP2R5A, SMU1, ADHFE1, TYW1, ARID5B, PTPRQ, TTC1, PPP1R27, SCAMP1, ZNF644, SRSF6, CORO1C, PRKDC, SUFU, STK33, FNDC5, NKAIN2, LARP1, SLC18B1, EPHX1, TMEM70, ABCA5, POM121C, ACBD6, TNNT3, AGO4, CEP57, EIF4G3, HEATR4, MAP2K6, GTPBP10, MIOS, NVL, NUS1, CS, CHSY1, LIMCH1, RAB10, OCIAD1, DNMT3A, TRIO, LATS1, RIMKLB, BOD1L1, RYR3, ANXA11, TP53INP1, ARHGEF2, HSPA4, ARHGEF6, PDLIM5, MPG, ZBTB1, ASXL2, GPT2, AP1AR, CAND2, SH3RF2, CIMAP1D, DNAJC1, RPL14, SLC9A8, CRNKL1, FBXL17, LPP, TM2D3, UNC13C, SLC25A37, TJP1, HDAC3, STEAP1B, UTRN, RNLS, STK24, AP2M1, RMI1, RYR1, SGCD, CDK13, RING1, NPRL3, CHKA, RYBP, MBTD1, ENOSF1, STYXL1, OAT, DENND1B, SRSF7, CYP4V2, FAXDC2, PYGO1, ZNF692, SRRM1, GRAMD4, SMARCA2, RASAL2, RAB7A, TRIP11, PEX14, KLHL29, KPNA1, CCDC91, CLCN5, SNX29, NFIC, PPP4R2, DENR, ACOX3, PDK4, GABARAPL1, ACBD3, SMARCB1, ORC5, NODAL, FYCO1, RRAD, MLXIP, PNISR, KDM5B, TRPM3, GPD1, RABGEF1, PLPP7, FRK, MAN1A2, CISD1, MIB1, SLC25A40, ATP6V0A1, TPM1, OPTN, SYNE2, ZNF44, SCART1, MAX, GABPB2, PMP22, EIF4G1, BCL2L14, PRKCA, TAOK3, POPDC3, DPH5, RSF1, ZHX1, KIF1B, ZNF780B, CHRNB1, DAAM2, CPVL, FBXO32, LIFR, ATP5PF, UBXN2A, TNRC6B, TSPAN5, PIP5K1A, POLH, TNKS, KIFBP, RUFY1, GRIK2, CD55, PACS2, PHF3, PMF1, LRRFIP1, MSRA, SLC9A7, MCU, PPP6C, BICRAL, KMT5C, IFT172, ZSCAN30, AP3S2, ATP6V0A2, ANAPC7, COL4A5, SUN1, MACO1, SCN4A, CSTPP1, DOP1B, EIF2B3, ZNF710, TPD52L1, EXOC6, SMAD7, ZC3H7B, HSP90AB1, FAM227B, CAVIN4, TRAK1, MIGA2, TXLNG, HSPBAP1, ACTN2, EML1, MSH3, UBE4A, RIPOR2, MB, JAK1, SMIM14, DCAF7, E2F8, TMEM233, SYPL2, NEXN, OSBPL11, TLE1, CACNA2D3, METAP2, TBC1D4, CRIM1, SEC24A, UBE2E2, CAST, NUCLEOLIN, MBD2, GPRC5C, CYTH1, TOM1L1, KLF9, PRADC1, AXIN1, BMPR1A, OGDH, TCF12, PSAP, SNRNP70, ATOSA, ERMP1, MLF1, RPTOR, SFMBT1, ZNF507, MT-ND2, STIM1, STON2, MYOT, PDE4A, RPA1, PCMTD1, PCM1, ACACB, DAP3, PIK3C2A, ZXDC, KREMEN1, SMYD2, ZDHHC8, PCCA, ZRANB1, MAGI2, TNIK, CHCHD2, DDX39B, NCOR2, MIB2, CIRSR, SGSM2, WTAP, SSH2, ATXN7L2, NIN, BCL9, RALGAPA2, SPCS2, ATF7, ZCCHC24, EFR3B, TAF3, STARD7, JPH1, NRIP1, PPARGC1A, ECHDC3, HECTD2, MAPKAPK2, DAB2IP, SLC3A1, PDPR, UHMK1, SLC25A36, DHRS7B, NELFCD, C1orf21, PKD1, RNF111, PTGES3, BMAL1, DENND5B, VCP, ABHD16A, RIC8B, BKGD, TMEM135, ILF3, ATPAF1, PFDN1, METTL15, CACNB1, FGGY, UBE2N, PPP3R1, RANBP10, RNF168, REEP1, LCORL, TMEM8B, PRORP, TBC1D31, GOLPH3L, FSD1L, MT-CO1, USP54, MYOM3, CSE1L, PANK1, SLC27A4, DYSF, CLIP4, ANKMY1, RALGAPA1, SLC25A30, SETBP1, ZCWPW1, CDH20, SACS, TXNDC15, FAM204A, PDE7B, MIER1, TRAP1, MAP4K3, TPM2, TXNRD2, ECHDC1, MCF2L2, GRIP2, AGBL3, LMTK2, PARL, JAK2, PDPN, PPP1R10, TMCC2, ACHE, SGCA, ADNP, MKRN2, ZDBF2, PACSIN2, ZFYVE16, GART, ALDOA, SHLD1, AEBP2, WSB1, POLG2, NAA35, ZMYM1, SMYD1, GTF2I, TRIM69, GCSH, PERM1, PRRC2B, SPTAN1, PARN, SH3RF3, AAMDC, CASQ2, MEF2C, INTS6, LMOD2, NDUFAB1, TECR, JSRP1, ZNF30, SOS2, BHLHE41, NHLRC2, AK2, SGCG, BRCA1, ADAMTS19, TNNI2, DNASE1, HNRNPDL, ARHGEF10L, CCDC134, RBM20, SGK1, KCNQ5, KIF2A, MSANTD3, HDLBP, ERBB2, RIF1, AKAP13, ANKMY2, SLC12A6, ZNF493, APOBEC2, RASGRP3, TCEA3, ASB11, PRMT3, GYPC, PRDM15, SIK2, SIK3, ARHGAP6, EEPD1, MINK1, IGF1R, MGST2, WBP4, RAP2A, ZMYND8, ULK1, KBTBD2, EVI5, RAB1A, PHTF2, SLC25A16, EPB41L3, NCAM1, MLH1, KNOP1, CUX1, VPS51, STAC3, RRAGD, BACH2, HEXD, HBP1, ANGPT1, BLTP2, RTF1, TUBA4A, XPR1, DDX11, BMPR2, PUM2, ADD1, CHSY3, SLK, PCBD2, RICTOR, CENPP, ARFGEF1, CIRBP, DAZAP1, RBM23, KSR1, RPRD1B, RABGAP1, GLYR1, ASCC3, KANK1, ETFDH, RNF130, DIPK1A, SNAPC1, PIGX, SSR1, EEF1A2, LYST, CITED4, IRAK1BP1, ACVR2B, ITSN1, USP36, CREBL2, UQCRB, HOPX, TMTC1, VAPA, IDE, DYRK1A, TMEM164, ZDHHC14, MT1X, PIK3R1, MTDH, MAGED1, GMPR, KPNA5, PSMF1, ZFAND5, RELL1, SOBP, CYRIB, ABHD1, SYTL3, RAP2C, GAPDH, CHM, MAP2K3, SLC7A6, ZCCHC2, PALS1, VMP1, PZP, TRIM54, WDTC1, ADPRHL1, ATL3, FBXO28, MYBPC1, RSRP1, ALPK2, COMMD10, WBP2, SEMA3C, DAPK2, OSBPL2, RBM24, EGF, SMAD3, SLAIN2, MTFR1, TMEM63B, CLCN1, SMG5, G0S2, CHD9, KCNN2, NR4A3, PHACTR4, TSC22D3, TUBA8, TRIM2, GPA33, DBF4B, CARS2, BIN1, GOT2, HIPK1, HARS1, HELQ, ENPP5, RPS14, RNF214, MKLN1, HAGH, PATL1, PLEKHH3, RFX7, ABHD3, FUS, NFAT5, CCDC28B, DDI2, OSBPL8, BCL6, BEST3, ELL2, FHOD1, OTUD7B, ITGB1, EXOC3, SMG1, RNF150, GHR, CPEB4, RPS6KA3, PIK3IP1, DSE, SRRM2, NFIB, CCNG1, CALU, ERGIC2, FDFT1, AGL, OSBPL9, UBE2B, PFKFB1, DISP1, SCMH1, ASB8, ALAS1, SLC25A27, HYCC1, NGDN, POGZ, ZMYM2, SLTM, FRMD6, ZFHX4, GOLPH3, GAK, EPS15, MMP24OS, METTL17, TMEM63A, ANXA4, CAMKMT, PGM5, ZNF641, NBEAL1, FXR1, TSC22D1, TPI1, ECHDC2, ESR2, ASAP1, SYNPO, BSG, ZBTB4, MXI1, TBC1D20, SMARCA1, TMEM182, NSD1, ENDOD1, TGFBR2, CCSER2, BCAR1, PCCB, DIP2A, RAB2A, DENND5A, PTP4A2, VIRMA, ZNF784, PRKCE, RDH5, SCML1, BRWD1, NR6A1, KCNN3, FBXL4, RBMS1, SNX14, MYL1, MAU2, BZW2, MRTFB, NAA16, SLC25A26, UIMC1, SEPTIN1, SFXN5, CFAP100, TMEM41B, KMT5B, PUS7, FBXO10, PLCB1, PCYT1A, AIG1, NXN, ABCA10, PPTC7, KCND3, CELF2, KATNBL1, ZFR, ZNF429, ANAPC16, HADHB, SLC6A8, MAPRE2, MAT2A, SEC31A, FBXL20, CHD1, TIMM44, CAP2, FBXO11, ACACA, PTPDC1, TPCN1, ORC2, NTAN1, ABI2, GPC4, LTAP1, ZFAT, MYH7, AHDC1, GBA2, DDIT4, FEZ2, SORT1, LRRC38, POLD3, MOB1B, RFX1, CNST, AMOTL1, PDS5B, MPV17L, IGFN1, GPR155, PAK1, URGCP, SYNPO2, RAB11FIP3, RETREG1, ANXA6, ZC3H3, CUL1, C1D, ATXN7L1, HNRNPH1, EZH1, CNTFR, IP6K1, UBN2, PRH1, MAP1LC3B, MCCC1, FAM133B, USP6, DCAKD, UCP3, PPFIA4, RBM4B, HMG20A, COQ8A, EIF2D, PRAG1, LIX1L, USP49, SLC4A7, GRTP1, HIVEP2, JADE1, CDC37, MSI2, RBM14, SLC43A2, RTN4RL1, PAK4, RCSD1, BBX, TRAPPC9, VPS13A, TXNL1, PLCD4, KLHL31, CTDSP2, HSPD1, IFRD1, FNIP1, ESYT2, MYBPC2, LMBRD1, ATP2A1, ATOH8, TMEM116, CD36, PPP1R9A, TXNIP, SEC23A, PFKM, UBAP1, BTBD2, CTNND1, DEPTOR, NRF1, PDPK1, GTF2F2, TMEM94, UNK, HPN, RTTN, WWP1, MARK4, MAP3K15, MYL2, MTERF2, BHLHE40, NR3C2, NDUFB6, LEPROTL1, CLTCL1, USP13, CCT6B, ARFGAP2, SPTB, FAM13B, ESCO1, XPO5, ANKRD28, WASHC5, TNNI1, SERF2, NUMB, ENTR1, NKTR, CELF1, EIF3J, TCAIM, TTC3, SNAPC3, CALM1, DNAJC4, TRIM72, CRLF3, TPT1, MYLK4, PXDNL, FIP1L1, FAM217A, HMGB1, OGFOD1, NFIA, ASB5, VGLL2, SLC16A1, DPP6, HOOK2, RAD21, TMED10, GRAMD1A, SACK1B, NT5C3A, RPLP1, EFR3A, CRIPT, SRSF11, CEP112, TNS3, ZNF326, GPBP1, UBTD2, TTC7B, P4HA1, EPN2, TECPR2, NKAIN1, MTX2, BLOC1S1, TRIM37, BRAF, MYOM2, ZBTB16, PCYOX1, FNIP2, SLC35E2B, STX7, ITM2B, LRSAM1, ATP6V0E1, FOXK2, NUPR1, ADAM23, RPAP1, SLC25A33, SH3PXD2A, SMTNL2, TBC1D8, PLAAT1, FHIP1A, ANKRD16, MAST2, NAPA, RBFOX2, AUTS2, TGFBR1, CEP192, EGLN1, TRPM4, LYRM4, ADCY9, TOMM70, ITFG2, PLCL2, PADI2, HEXA, ABCB7, PIAS1, GRB10, PSME4, SYNE1, LRP4, KIAA1328, LRIG2, PRICKLE1, PHYH, RB1CC1, BNC2, GCFC2, INPP5A, TMEM38A, SPATS2, SUPV3L1, ITGA7, LMO7, FEM1C, DCP1A, EIF4EBP1, ATP2C1, ZCCHC14, TESK2, NEURL1, SLC25A42, NNT, OARD1, ABCA6, MSRB3, PTPN3, BTBD1, AP1G1, SLC49A4, TENT4A, CD38, CAMK2A, CASP8AP2, MYH1, SLIRP, SSBP3, LRRC39, KRABD2, HBA2, BTBD7, SPDYE21, ASB4, PDE11A, ASPH, ADARB1, AP3D1, OTUB1, GRPEL1, TCP11L2, PIBF1, TAF1, SNX3, MRE11, CAMTA2, KMT2D, QTMAN, TRIM7, ITIH6, ATP5ME, CALM2, DHRSX, SENP5, HADHA, ATP5F1D, ZNF33A, TFRC, BCL9L, CLOCK, KLKB1, LZIC, GALNT2, DENND2C, SEH1L, SUPT6H, SMIM19, CHST15, TBK1, IBTK, PDE7A, UGT3A1, HIF1A, PIK3CA, WDR41, TMEM38B, KIAA1217, TCTA, ATP2A2, LIN52, MFSD11, MSH4, MUC20, CA3, ATP1B1, SEMA4D, ZNF124, AAK1, PHF20L1, RAB8B, LIMS1, ERO1B, NDUFV3, SH2D1B, ADPGK, USP53, ZFC3H1, POLR2J3, UBOX5, APLF, HGSNAT, CCDC196, MAN2A1, ACTN3, PWWP2A, TCF4, LRRC3B, ZNF251, GRIK1, NT5DC3, YAF2, SPPL2A, LDB3, QRSL1, MAMSTR, HEATR5A, USP28, LCOR, ADSS2, HNRNPU, USP3, CDH15, PHIP, IRS2, HOXA3, PLXNA2, SQSTM1, ITGB6, SHOC2, CSNK1D, RAB28, F5, SCARB2, SCN1B, NIBAN1, CCDC60, SESN1, MAPKAPK3, PDE8A, GTF2IRD1, GARRE1, TLE2, ABL1, MUSTN1, MRPS31, FYB2, NDRG3, ZNF551, CREB1, ZGPAT, MAPK1IP1L, STMP1, PPARGC1B, ZNF106, NMNAT1, SSUH2, FBXO30, ING5, PDE4C, PPP1R12A, ANKRD26, PAPOLA, ASB2, INTS3, CARNMT1, NEK10, FKBP5, TBC1D15, SNRK, NR4A1, AFAP1L1, LRRC20, CRY2, ANGPTL1, ABCA9, COL14A1, ACTR2, CEP95, PTPN4, SREBF1, MDH1, CRKL, KAT6A, KLHDC2, ATP6V1A, KTN1, CCM2

Column: res-133-791-s002.xlsx-Type_II_Myonuclei_DEG-Cluster_6
Genes (1780): BMAL1, SYAP1, ABCA5, PARP6, PTPRQ, TRAPPC11, TSPAN8, LARP1B, AGGF1, HSDL2, CAMSAP2, TPK1, MAMSTR, ABCA9, SPECC1L, AMT, MXI1, GBF1, SRSF5, RRP12, DYNC1I2, TJP2, KCNQ5, ANKRD40, HDAC3, BRD10, RASA1, CACUL1, USP42, WWOX, CTNND1, NSFL1C, RABGAP1, NIN, TESK2, ABL1, AUH, MYOZ1, YPEL1, FBXO30, DHX57, UCKL1, TRIO, SVIP, NEK4, TTC7B, CCDC91, ACHE, AK6, SPATS2, ACSL1, HUWE1, CPSF2, ST3GAL1, GRB10, GLCCI1, AMY2B, LATS1, RIC8B, ZNF655, SIK3, ARID5B, AOPEP, MAFG, SFXN5, CUL3, PKD1, PLEKHH3, SESN1, FAM217A, KPNA6, PRDM2, FGD4, HINT3, HLCS, NR6A1, ZDHHC14, CDC5L, TMCC1, MAP3K2, ABI2, UCP3, UBE2L3, VMP1, SRSF7, MPLKIP, STAT3, ATP2C1, RIPK1, SYNPO, BRWD1, RWDD4, NSF, KIF1B, SH2B2, TUT7, CDK13, HIKESHI, VCL, DYSF, ECHDC2, GINM1, DENND6A, ZNF138, CPED1, DNM2, PFKFB3, SELENOP, RSRC1, KAZN, MRPS5, MACF1, GREM2, TPM3, TXNDC11, INTS2, RPS6KL1, TGFB1, XRN1, GRIP2, PSMA6, MYO18B, RCOR1, PLCL1, FAM185A, DHRSX, EP300, PTCD2, LRRC20, ACTR3B, BACH1, R3HDM1, ZKSCAN8, UPF3A, AGMAT, RTN2, KMT2E, MT-ND4, WDFY1, LMTK2, ABCC4, BMPR2, ATRN, MANBA, CD36, RSRP1, DEPTOR, SGMS1, TRIR, BLTP1, RPLP2, JDP2, COPA, SMAD9, ARPC2, ATP2A1, CLIP4, HDAC9, DFFA, UACA, PSME4, ANXA2, MYL12A, GREB1L, DNASE1, POU2F1, PTPN14, GOLPH3, PHF10, NEDD4, UBE2B, MAX, DIP2B, ETFDH, CREB5, WDR59, RPRD1B, CAB39, CNTFR, FNBP4, PSMD11, THRB, RALGAPA2, EYA1, CACNA2D3, CPSF7, KANSL3, UBE2E3, EIF2AK3, SPIDR, PHC3, RAMP1, RNF157, RBL2, RBFOX2, C2orf68, EXT1, NDUFS8, TBC1D19, GBA2, IPO5, RBM23, TFRC, PPP2R3A, SCARB2, GUSB, NXN, TULP4, IL18, MPPE1, PLEKHF1, IST1, ZKSCAN1, EHBP1L1, NRG4, ROCK2, DPYD, MDM4, IPO11, ERAP1, EZH1, INPP4B, TMEM254, PAM, PHACTR4, AP4E1, UQCRB, SMIM7, FILIP1L, STAMBP, MLYCD, ATP5ME, USP25, ACTN3, SUSD6, MYO10, SPTBN1, JAZF1, KLHL22, ENGASE, MAPK12, FBXW7, KLHL18, TNKS2, SMAD2, HSPB7, ART3, TRIM72, DCAF6, ZNG1E, PGM1, TDRD3, LPCAT3, FGF13, DNHD1, KCNS3, ABLIM2, NEDD4L, ZRANB1, NFE2L1, CARD8, SIVA1, ATP8A1, GATAD1, MT-ND2, NCOA1, DMD, ABCA1, ACIN1, PIK3R1, NFIC, LRRK2, MTURN, KHSRP, PAXIP1, SLC29A2, ACSS3, IRAK1BP1, RMDN1, CTDNEP1, B4GALT5, TSPAN7, FAM149B1, MRS2, HMG20A, PRSS38, EEF1G, JPH2, SEPTIN11, SRPK2, USP54, FEZ2, LYRM7, ASPA, GOLGA8B, HDLBP, ASAP1, PTPRK, SRSF6, ZNF782, ZNF540, ARPP21, TBC1D9B, CSE1L, SIX1, ENPP4, HEATR5A, PRPF40A, SAFB2, TPM2, RAB11FIP3, EIF5, KPNA4, MRPL23, CELF2, RBM12, FRS2, TCF25, USP53, FBXO34, PDPN, OSBPL9, ENPEP, OTUD7B, ZNF565, PLXDC2, EIF4B, DENND5B, EP400, CRYAB, ATP5MC3, U2SURP, PLCB1, MYH2, DPY30, RHOBTB1, DTNA, TBC1D1, FMNL2, RRP36, CYTH1, CRIM1, PPP1R12A, ZNF516, GALNT10, SLC22A3, STRBP, PRDX3, RTN4RL1, KLF13, CAMTA1, FRY, ACYP2, TNRC6B, GALNTL6, NRBP1, CRTC3, MGRN1, KCNA7, LRRC2, SLC16A10, NUCB1, BRD1, INPP4A, FREM2, MLH1, CCPG1, RILPL1, TBCA, MOB1B, CLNS1A, NT5DC1, PURA, NMNAT1, H3-3B, INO80, UBXN2A, S100PBP, MBD4, APIP, DAPK2, CUTC, CAMK2A, MTDH, PPP1R14C, INTS6, CALM2, GPI, AKAP6, DNAJC25, ZRANB3, KLHL31, PDIA3, EIF3J, REEP5, CDIN1, ACO1, RPS6KA2, TEX2, NFAT5, SMTNL2, NCALD, RFFL, SNTB1, LIMS1, LMOD3, SNX9, DDX3Y, NBN, SLMAP, SORBS3, CCDC43, ANLN, TCF12, SYPL2, USP45, AASDH, SRSF4, CDC27, EPM2A, ANKAR, PRKD3, MRPS31, PFN2, SRGAP3, OPHN1, ABHD18, TOB1, CWC27, SCAPER, CCNYL1, SLC8A3, OCIAD1, PKDCC, ANAPC1, SEMA3C, MFHAS1, SNX2, ATP2A2, NDUFB1, PTK2, RAB12, TRAK1, OLA1, STAC3, CFDP1, PRKCH, TXNIP, AASS, PIWIL2, SMARCD3, NDUFC2, LARP1, SAMD4B, RNF213, PLPP7, INSR, PRSS23, DCP1A, IMMT, ABHD3, NRDC, JKAMP, ESR1, EHMT1, RANBP2, CASC3, COPS4, BNC2, FBXW11, PLAA, GBX1, RESF1, SFMBT2, ARHGAP17, PWWP2A, COPB1, SMARCA1, PDK4, MPRIP, TMEM38A, CLTC, OCRL, ITGAV, SLTM, YARS1, GGA2, IGF2R, EPB41, UIMC1, PRDX6, SLC35E4, SRPK1, MIEF2, TPR, CROT, GON4L, KMT2D, WDR48, SGCD, SOS2, SUGCT, YY1, ZMYM5, DNAH12, TRDN, ARHGEF7, GAPDH, NEDD1, RUNX1T1, FAM117B, UBE3C, C2CD5, TMEM182, MRPL19, PIK3IP1, CAMKMT, PPP1R9A, GPAT3, PACRG, NDUFB5, IGF1R, TBCK, PCGF3, ROR1, TPD52, HACD3, SLC35F1, ACTN2, STRN3, PSMC6, GADL1, WWP1, MTAP, SYNRG, KIF13B, PNPLA7, BMP2K, NKTR, ECI2, CHSY3, MDH1, SLC37A3, SDHB, PRKAG3, RPS6KC1, MYL2, YTHDC2, NEK7, FHIP1A, CEP104, MAN1A2, AIMP2, OAT, RHOT1, MAP3K5, PFDN1, GUCA1B, ANKRD26, TXLNB, PLEKHM3, DDX5, HMGXB4, EYA4, ORC3, HECTD4, HYCC1, CSRP3, PRKCQ, CEBPB, SLC43A2, FAM120A, TMEM38B, MED13, NEK11, FOXK2, GOT1, STRIT1, POLE2, KDM2A, TMX4, CSNK2A1, LUC7L, RFC1, LIMCH1, ARID1A, HSPA4, NMRK2, PDGFA, LAMP2, MB, DYNC2I1, MORF4L1, RICTOR, EYS, RAPH1, BCAS3, KAT8, CACNA2D1, SPIRE1, HIVEP1, FHL2, NDRG3, GBE1, CDC37L1, BHLHE40, KMT2C, ANK1, SORT1, FYCO1, GTF2IRD1, TNNT3, HECTD1, GRIK2, NRAP, CLEC16A, RASA4, TUT4, DOCK9, ZC3H14, MIPOL1, ARHGAP18, VDAC3, PPM1J, AFAP1L1, EFCAB7, DNAAF9, MCC, RBBP5, LZTFL1, RAD51B, OARD1, ACOT13, ANKRD13A, AMMECR1, RING1, CLCN3, PADI2, PHTF2, GLG1, IQCH, MTRES1, FBXW4, ANXA5, FXN, GAREM1, PER3, RCSD1, RAD52, ETV6, PCDH9, SEPTIN9, JAK1, TSC22D1, RHD, MYH3, ZNF91, MAVS, HGSNAT, PPP1R2, G3BP2, ANAPC16, FAXDC2, ADAM23, ZMYND11, SLC39A9, SNTA1, TAS1R1, NPHP1, ZNF251, GPBP1, AREL1, SMC1A, DPY19L4, GSE1, CYREN, SH3RF2, EFCAB13, TNNT1, MGME1, NDUFS6, CCDC59, MFSD11, MET, SUPT3H, ZNF609, G3BP1, HNRNPC, ZNF680, PLIN5, BPTF, OBSCN, CTDSPL2, ZNF385D, OSTC, HERC1, SLC25A26, FRMD6, P4HA1, PACSIN2, PACS1, PBX1, TOR1AIP1, MT-ND1, CACNG1, ACKR4, DDX10, USP6, KCNMA1, POMGNT1, PCNT, WRN, MAGI1, MEF2D, RNF150, IWS1, HEATR3, CUL1, ITFG2, CA3, WNT9A, DNMBP, RNF13, ZER1, PYGO1, IDH2, MARF1, MTR, KGD4, ANGPT2, EPRS1, SYNJ2BP, PIK3CA, PPP6R3, TIMM9, MTMR1, MACROD2, SPEN, VEGFA, NUP214, SSH2, LRRC38, WDR27, CENATAC, CHST15, UNC13B, SLC22A4, CFAP70, STK24, PIGB, RPL35, ANKLE2, FAM174B, ZC3H8, PDLIM5, ATP5F1A, PDZRN3, BEST3, ADCK1, COG7, KLC1, EIF3K, TRIP11, PRKD1, KTN1, THSD4, SAMM50, CYP4V2, ANKS1A, MALT1, MAPKBP1, ASB4, SLC13A4, CHD7, RIF1, ZNF638, KLHDC10, PHF14, TRMT11, ARL17B, MYF6, LRCH3, VPS54, TMEM59, FOXP2, SQSTM1, HOOK2, FOCAD, MEAF6, RYK, MLX, NAMPT, TRIM7, SH3BP5, TBC1D22B, HECTD2, CASTOR2, CHCHD3, NT5C3A, PDLIM7, MYO18A, TM9SF4, COPS8, DAG1, PNISR, PCDHGA10, MTMR14, NUDCD3, FAM53B, VGLL2, NDC1, GATM, NDUFAF6, VAPB, HP1BP3, MPV17L, COL4A4, PBRM1, SGPL1, UBFD1, METTL15, DGCR8, WDPCP, GSK3B, ANGPT1, CASQ2, PPP2CA, GDI2, RAB40B, ATP5MC2, ANAPC4, NMT1, MOB3B, CYFIP2, MARK3, RIN2, SMARCB1, RPS6KA5, STIM1, NIBAN1, TRIM55, PSMD3, AAGAB, HBB, KLHL20, RFC3, USP9X, PHIP, ACTB, RABGAP1L, PTPRG, HNRNPDL, NCOR2, PM20D2, RPL5, HNRNPK, ODF2L, RC3H1, TMCO1, MSH4, PLEKHM2, SLC38A4, MRLN, AGL, APPL1, SPDYE21, NBEA, RASGRP1, ANKRD39, CMSS1, FBH1, REV1, USP10, HIPK1, MYLK4, TMEM14B, ATXN7L1, PER2, RNF138, SEC22A, NUF2, RAPGEF1, ZC3H6, TTLL3, RAB2A, CPEB3, KIAA0232, KIZ, PUDP, TSLIG1, CEP44, GTF3C1, DDX21, EXOC7, SLC25A32, CAPN3, ADAM10, ITGB6, SRL, KANSL1L, C4orf54, SLC16A9, EEA1, CLASP2, TLN2, WAPL, RPL31, PRELID2, CFAP61, FAM13C, ARL15, ACVR2B, AHNAK, KCNN2, ATL3, XPR1, NCOA3, RABGEF1, ALG6, SESTD1, MYL1, CCT6A, IKZF2, SRSF2, DENND2C, MGAT4A, TTC27, MED27, CDC37, HS3ST5, CCDC171, SGCG, CHD9, FAM133B, PKIG, RAD9A, ITIH4, PIK3CB, CBFB, SF3B1, COX20, FTH1, NUP160, GOSR2, PCGF5, ILRUN, TCP11L2, ECPAS, PIK3C3, NFIX, PLEKHA1, CCDC62, INTS4, SYNPO2, SELENOI, SOCS7, DDX19A, UQCC2, TMLHE, PCNX1, YES1, PHF20, MPHOSPH9, AGBL5, FAM13B, RPL6, ACADM, RPA1, DAP3, SECISBP2L, SMOC1, MCL1, LDHA, SLC16A4, ADGRA3, HDDC2, UBTD1, SLF2, PGM5, TOMM70, TACC2, FARP2, COX6C, RBM22, ANXA7, DEGS1, TMEM131, PPP4R3A, MCU, NDUFB4, ZNF398, C6orf89, KLHL41, HNRNPR, PALLD, RXRA, HSPB8, RNF122, DGCR2, DIDO1, BLCAP, SERHL2, NNT, MBNL2, RTCB, HCN1, RLF, NRDE2, TMOD1, NBPF11, HELZ, ANKRD17, DGKZ, NDUFS1, MYOT, MYOM3, TMEM143, NDUFAB1, KIF5B, HSP90AA1, SHARPIN, DPH6, DDIT4L, ZNF410, FNDC3B, LZIC, RB1CC1, RCOR3, MT-CO1, FILIP1, FBXO40, GNPTG, ANKRD9, DCUN1D2, FYB2, TRIM24, CD38, FBXO22, PYGM, CCNC, SMAD5, EXOSC10, UBN2, KLHL24, DLGAP4, NFATC3, BSDC1, MYH7, FBXO28, EIF4E, TENT4A, MAP4K1, PFDN5, MDC1, AMD1, SLC35A5, PSMD4, CHURC1, TUBD1, UBN1, GRSF1, SLC36A2, SLN, BRCA1, DIS3L, ADK, CALCOCO1, FAM13A, RGMA, TRIOBP, EYA3, GPS2, SATB2, ATXN7L3B, ADCY9, HDAC4, IP6K3, SMG1, EIF4A2, TTC28, ENDOD1, ZNF544, PTGR2, IGF1, FBXL13, KATNAL2, SENP2, LUC7L2, HADHA, TNNC1, TMEM178B, TTN, PDE8A, NARF, SETD2, KPNA3, SIK2, ORC2, STK17A, DGLUCY, C6orf62, ENOX2, LARP4, QKI, ADPGK, ZMIZ1, NEK10, C1orf21, KHDC4, ARSG, PDE4A, GPATCH2, GPR157, CHD1, PHACTR2, GLIPR1L1, RNF217, NBR1, RNF146, CMBL, JMJD1C, FLRT1, SLC16A3, ARFGAP2, LGR5, BORCS7, EGF, DDX6, DTWD2, VEZT, ZNF33A, FOXP1, ATF7, REPS1, DES, COL4A5, HOMER1, TTC39B, BMS1, DPP6, INO80D, C15orf40, CNRIP1, COQ9, STX12, XIAP, AKNAD1, FAM53C, MCCC1, HADHB, TLE5, PDHX, LRRTM3, KCNC4, GMPR, PRPF39, ECI1, TIAM2, CAP2, ACADL, GPSM2, GAS2, UVRAG, ENSA, MPC1, ZNF253, PPP1R12B, UNC13C, FDFT1, HMGXB3, CGGBP1, PCBP2, UBE2E2, SMAD3, ACTA1, TMEM140, DDX39B, RPL3L, YLPM1, ZFYVE9, ATXN3, SCMH1, MEGF10, CCT4, DNAJB1, NME6, BARD1, UBE4A, GANC, ARHGEF11, SPOCK1, ENOSF1, FAM168A, TMEM70, ARHGEF10L, CENPP, MT-ATP6, TTC19, SLIRP, OTUD4, UBP1, SLC30A5, NSD1, SNX3, SYNCRIP, UNK, ARL17A, KLHL29, GFOD1, ZNF331, ARHGEF3, MRTFA, GRIK1, ZC2HC1C, RELCH, CANX, E2F8, IKBKB, ARHGAP26, LYPLAL1, NPIPB5, HELQ, DGKG, SAMD8, CUX1, PIGC, POLD3, GORASP2, PKNOX1, DICER1, CRADD, DIMT1, LPP, G0S2, ZNF273, SLC25A21, RRAD, ME2, PALS1, ARL8B, CCSER2, MAP1LC3B, MYO9A, PPP1R36, CTDSP2, DPP8, RIPOR2, ARF4, TENM3, CBLB, SPG7, NUBPL, SLCO5A1, XRCC6, WIPF3, NRIP1, CASZ1, UBE2E1, ATXN1, PRPSAP2, SPATA22, DNAJA3, CWF19L2, LRP4, ANKRD2, SMCHD1, STRADA, BMPR1A, HSPBAP1, CCDC18, ZNF785, CKM, PRKDC, CHRNE, MAPDA, BCKDHB, ZNF429, OIP5, TECR, LRRC28, AFG2A, EML1, STAG2, MAPT, PPP1CB, ACADSB, DUSP3, ATP5MK, SFTPD, HBP1, PHYHIPL, ATP1A2, RTF2, SCGB2B2, DROSHA, PCMTD1, EIF4EBP2, GRAMD1A, APBB2, PPP1R42, SVIL, FOXO1, TFDP2, C5orf22, GHR, STEAP1B, ACAP2, PPP1R3C, TMEM63B, CELF1, ZEB1, PRKCA, DYNC1H1, TTC3, SREBF1, DOP1B, RPS3A, PRRX1, PAFAH1B1, PLPP3, WNK2, IFNGR2, SUN1, IQGAP1, NXPE3, SLC38A2, CRB1, MAST2, NOTUM, TRIM44, NOL9, AGBL1, PRKG1, USO1, EIF4G3, CDK19, RASSF8, SLC25A36, CDH13, RBM39, PRKAA2, AUTS2, PKM, LMOD1, FXYD7, IGFN1, GPD1, PPARGC1A, UFSP2, EDEM3, ZFP2, TNNI2, CMPK1, DNAJC1, MYBPC2, LPIN1, ROS1, MRPL48, TERF2IP, GOLM2, FBXL4, SKIC8, PPP1R27, LCLAT1, ELF1, UQCRC2, ARHGAP6, XPNPEP3, ZNF608, OSBP2, SYNC, ZFYVE16, ARG2, RAP1A, TRAPPC12, PRKRIP1, ITPR2, RNPS1, CDKL3, FNIP1, KDM4C, HS2ST1, SUGP2, DPF3, BCL6, RFX7, TSC22D2, ZNF573, TMEM120B, RAPGEF2, KAT6B, PFDN2, YPEL3, PCNX4, TYW1, RCAN2, AAMDC, SLC38A6, DNAJB6, MBP, ASAH1, PTPN3, FBXO21, ANKS1B, CHRNB1, TRAP1, HAGH, MDH2, MSL2, DMPK, KANK1, CUL4A, DSE, SCCPDH, ZC3H13, ACAD9, TMEM131L, MLF1, ADAMTS19, MACROH2A1, ATG7, PIGL, BMPR1B, RPA3, SBK1, HEXIM1, VAPA, DLAT, EIF3E, OGDH, AMPD1, DPH5, MYPN, PPM1K, SEMA6D, ZFAND6, TSPAN3, DCTN4, SLC20A2, GAB1, LRIG1, LNPK, SUMF1, TMEM68, ZNF423, RNLS, SIAH1, NQO2, LSM5, MICAL3, SPCS2, DHX15, NKAIN2, ORC5, KCNIP4, PPFIBP1, RNF38, ATG4C, MYOM2, SMPD4, ACVR1, MAML3, KCMF1, TBC1D22A, WSB1, RBM26, RAB6A, ACTG1, METTL17, CADM2, NAA15, TPM1, MRRF, TMEM179B, HEXA, ZBTB20, DNAJC16, RASAL2, ACSS2, SLC25A12, PLCL2, UBAC1, CAMK2G, SCML1, PRR16, CAPZA2, PTP4A3, CKMT2, WDR20, MGLL, MYNN, ZC3H7B, TPCN1, NEK1, MED15, LIX1L, COL28A1, TLE1, SLC25A16, COBL, SOS1, NPAS3, RACK1, ATP2B2, FGGY, TIAL1, RAB11A, STXBP4, MTX2, AARS1, ARHGAP21, MYLK2, ZBTB1, NPRL3, SLC25A37, PIK3C2B, URGCP, PPTC7, SLC7A6, C10orf71, RB1, TCEA3, IL1RAPL1, ERCC8, PDE7B, MIOS, TP63, MORF4L2, PPDPFL, KLHL38, HOXC4, CPEB4, ATP1B3, RAVER2, ATRNL1, TBC1D8, PHF6, MFGE8, TAMM41, OSBP, UBR3, RANBP10, DIS3L2, ADAMTS9, RNF144B, LTBP1, CAMK2D, MAP4, SRA1, ALPK3, MT-CO2, COL4A3, METTL16, HNRNPA3, PAPOLG, CCDC66, PDE11A, OSBPL6, ARHGAP32, BIRC6, ELL2, FAR1, NDUFB10, MUC20, MN1, ANKRD36, TBC1D4, ACO2, MYL3, TMEM260, FYTTD1, SOX6, UQCRC1, GALM, VWA8, VLDLR, CYFIP1, COPZ2, CAVIN4, BCO2, TSC22D3, PMS1, COL10A1, CHP1, PPIL6, CC2D2B, ATP1B1, EPS15L1, RPAP3, CEBPG, DNMT3A, ZMYM2, LRTM1, USP34, SLC15A4, MICU1, GPD2, ZNF41, PGAM2, EIF4G2, TMEM117, PAK1, ATP1A4, KAT6A, CCNL2, IL15, ATRX, SPTY2D1, CLOCK, CEBPZOS, CATSPERE, SLC44A2, AHDC1, NDRG2, ASPH, EIF4E2, ZFP62, PDE4B, DDI2, TTBK2, STMP1, CLK4, RYR3, UQCC5, BCL9, SUGP1, SSUH2, EEF1A2, CACNA1S, ZFYVE26, ZNF75A, ZNF207, NAA50, VTI1B, HBA2, RPF2, MSRB3, EPS15, LRRC7, DENND4C, EPG5, NDUFV3, TBCE, OVOL2, BIN1, MT-CO3, RREB1, RNF168, SYTL3, ZHX3, RORA, SEMA6C, ARHGEF12, RPS16, MTCH2, EPC1, RASA4B, HHATL, PTEN, DIP2A, NEO1, FASTKD1, NFE2L2, ARFGAP3, HEXD, SLC49A4, TAF4, HK1, SLC30A7, TMED4, AK2, WDR11, HERPUD2, PALMD, ATL2, ZFP30, BCS1L, TBX15, PUS7, UBE2D1, MPP7, SNX24, ORMDL1, BAZ1A, POGZ, NUSAP1, TNNI1, NUP107, PHC2, VSIG10, LCOR, STAG1, ESRRB, UNC79, MME, NRF1, ADPRHL1, UBE2G1, NOS1, CUEDC1, NAALADL2, ARID2, RYR1, BTBD7, DRC8, NWD1, SYT2, TAF7, PAAF1, KCTD8, NDUFS2, RETREG1, DNAJC5, PDE7A, OGN, ASB2, ASB3, DIP2C, SMG5, CALM1, KIAA1328, SLC12A6, MLLT3, THEM4, ADSS1, SLC4A7, MIDEAS, EIF2AK2, HNRNPA2B1, SIPA1L3, GYS1, LARS1, BTAF1, SFSWAP, TBC1D23, CLCN6, KCTD20, FHIT, ZNF862, ALPK2, OGA, CSNK1A1, DLG1, EPHB1, ANKUB1, SH3GL1, SARNP, RANBP9, RIC3, USP8, CARS2, AKAP8L, IMMP1L, PLCD4, FLNC, BACH2, ANKRD16, RAP1B, ADGRE5, MKRN2, CLIP1, YBX3, NDUFA13, CCDC60, TMEM108, CACNG6, AGAP4, C2orf92, MT-ND5, ATG10, PSMD1, SH3RF3, SOX13, ZFX, TMEM266, ZNF26, ANGPTL4, TMEM123, GABPB1, ASB14
